Paper: PMC11868233
Gene lists read by software from the paper's tables and supplementary files (Rummagene). Names were converted to human gene symbols, whatever the organism studied; row order is not kept.

Column: 277_2024_6083_MOESM6_ESM.xlsx-string_interactions_short-shang-Unnamed_0
Genes (1027): A2M, ABCC2, ABCC9, ABCE1, ABCF1, ABLIM3, ACAA2, ACADL, ACADS, ACAN, ACIN1, ACKR3, ACLY, ACSL1, ACSL5, ACTA2, ACTB, ACTG2, ACTN2, ACTR2, ACTR3, ACVR1, ACVRL1, ADAM10, ADAM17, ADCY1, ADCY9, ADD1, ADGRE5, ADGRG1, ADH1B, ADH1C, ADH5, ADI1, ADIPOR2, ADM, ADORA3, AFDN, AGL, AGPS, AGRN, AHNAK, AHNAK2, AHR, AIF1, AKAP9, AKR1A1, AKR1B10, ALAS2, ALDH18A1, ALDH1A1, ALDH1A3, ALDH1B1, ALDH3B1, ALOX5, ANG, ANGPT2, ANK2, ANPEP, ANXA1, ANXA11, ANXA2, ANXA5, APAF1, APC, APLNR, APOBEC3G, APOC1, APOE, APRT, AQP1, AR, ARF4, ARF6, ARG1, ARHGAP1, ARHGAP26, ARHGDIB, ARHGEF11, ARHGEF2, ARHGEF6, ARL1, ARNT, ARPC1B, ARRB1, ARRB2, ARSB, ASAH1, ASPH, ASPN, ASXL1, ATG16L1, ATG3, ATG7, ATOX1, ATP2A3, ATP6AP2, ATP6V0A1, ATP7A, ATP8A1, ATRX, AURKA, AURKB, AVPR1A, AXL, B2M, BAZ1B, BCAP31, BCAT1, BCL11B, BCL2, BCL2A1, BCR, BGN, BICDL1, BID, BIN1, BIRC2, BIRC3, BIRC5, BLNK, BLVRA, BMP1, BMP4, BMP6, BMS1, BORA, BPNT1, BPTF, BRCA2, BRD2, BRD4, BRD8, BRD9, BRIP1, BST1, BTK, BTN3A3, BUB1B, C1QA, C1QB, C1R, C1S, C3, C3AR1, C5AR1, CACNA1D, CALB1, CALB2, CALCOCO2, CALCR, CALCRL, CALD1, CALR, CAMK2B, CAMKK2, CAP1, CAPNS1, CAPZA1, CAPZA2, CARD8, CASP1, CASP10, CASP2, CASP3, CASP4, CASP7, CASP8, CASQ1, CAT, CAV1, CAV2, CBFB, CBL, CBR1, CBR3, CCL2, CCL4, CCL5, CCL8, CCNA2, CCND1, CCND3, CCNE1, CCNG1, CCR1, CCR2, CCR4, CCR5, CCR6, CCT4, CD14, CD151, CD163, CD209, CD226, CD247, CD28, CD34, CD36, CD38, CD4, CD40, CD40LG, CD44, CD46, CD55, CD58, CD59, CD63, CD69, CD74, CD80, CD81, CD86, CD8A, CD9, CDA, CDC20, CDC27, CDC42, CDC5L, CDC73, CDH13, CDH5, CDK1, CDK13, CDK2, CDK4, CDK6, CDKN2A, CEBPA, CEBPB, CEBPZ, CEP131, CEP290, CEPT1, CERS2, CFH, CFI, CFL1, CFLAR, CH25H, CHAC1, CHD3, CHD7, CHD8, CHEK1, CHEK2, CHPT1, CIITA, CISH, CLDN1, CLDN5, CLEC1B, CLEC7A, CLK1, CLN8, CLTC, CNDP2, CNR1, COL18A1, COL1A1, COL1A2, COL3A1, COL4A1, COL4A2, COL5A1, COL5A2, COL6A1, COLGALT1, COPA, COPB1, COPG1, CPSF1, CPT1A, CREB1, CREB3L2, CREBBP, CRYZ, CSF1R, CSF3R, CSK, CSNK1D, CST3, CSTA, CTDSP1, CTDSP2, CTLA4, CTNNA1, CTNNB1, CTSB, CTSD, CTSK, CTSL, CTSS, CUL1, CX3CR1, CXCL1, CXCL10, CXCL11, CXCL12, CXCL2, CXCL5, CXCL8, CXCL9, CXCR1, CXCR2, CXCR3, CXCR4, CYBA, CYBB, CYBRD1, CYFIP1, CYP19A1, CYP1B1, CYSLTR1, DAG1, DCLRE1B, DCN, DCTN1, DDB1, DDB2, DDOST, DDRGK1, DDX11, DDX17, DDX27, DDX46, DEGS1, DERL1, DERL2, DHRS9, DHX16, DHX29, DHX38, DHX8, DIAPH1, DLAT, DLC1, DLG2, DLG4, DLX5, DMD, DNAJB1, DNAJC3, DNM1, DNMT1, DNMT3A, DOCK2, DOCK3, DOCK4, DPP4, DPYD, DROSHA, DSC2, DUSP1, DVL3, DYNC1H1, DYNC1I1, DYNLL1, EDEM1, EDNRA, EEF1A1, EEF1D, EEF2, EGFR, EHHADH, EHMT1, EI24, EIF1, EIF2AK2, EIF2B4, EIF2S1, EIF2S3, EIF3A, EIF3E, EIF3G, EIF4EBP1, EIF4G2, EIF4G3, EIF5B, ENC1, ENG, ENO2, ENTPD1, EP300, EP400, EPB41, EPB41L2, ERC1, ERCC5, ETF1, ETHE1, ETS1, ETS2, EVL, EXOSC10, F11R, F2R, F2RL1, F5, FAS, FBLN1, FBLN5, FBN1, FCGR1A, FCGR2A, FCGR2B, FCGR3B, FGF1, FGF14, FGR, FHL1, FHL2, FHOD1, FLI1, FLNA, FLNB, FLNC, FLT3, FLT4, FMNL1, FMOD, FN1, FOXO1, FOXO4, FPR1, FPR2, FST, FSTL1, FUS, FUT4, FZD4, GAA, GABARAP, GABBR1, GAD1, GADD45B, GALC, GAPDH, GATA6, GATB, GATM, GCLM, GDI2, GGA2, GGCX, GGT5, GHR, GJA1, GJA5, GLA, GLRX, GM2A, GNAI2, GNAO1, GNAQ, GNB1, GNL3L, GNPDA1, GOLGA4, GPHN, GPX7, GRB2, GRIA2, GRIN1, GRN, GSDMD, GSN, GSR, GSTO1, GZMA, GZMB, H6PD, HAMP, HBB, HCK, HDAC6, HDAC9, HEPH, HGF, HIPK2, HLA-A, HLA-B, HLA-C, HLA-DPB1, HLA-DQB1, HLA-DRA, HLA-DRB1, HLA-E, HMBS, HMMR, HMOX1, HNRNPA2B1, HPGDS, HPSE, HSD17B6, HSP90AA1, HSPA2, HSPG2, IBSP, ICAM1, ICAM2, ICAM3, ID1, ID2, ID3, IDE, IDH1, IFI16, IFI27, IFIH1, IFIT3, IFITM3, IFNAR1, IFNAR2, IFNGR1, IGF2R, IGFBP3, IGFBP4, IGFBP5, IK, IKBKB, IKBKE, IKZF1, IL13RA1, IL18R1, IL1B, IL1R1, IL1RAP, IL2, IL2RA, IL32, IL33, IL33R, IL4R, IL5RA, IL6R, IL6ST, IMMT, INHBA, INPP4B, INPP5D, IQGAP1, IRAK1, IRAK3, IRF1, IRF7, IRF8, IRF9, ISCU, ISG15, ITGA1, ITGA2, ITGA3, ITGA4, ITGA5, ITGA6, ITGAL, ITGAM, ITGAV, ITGAX, ITGB1, ITGB2, ITGB3, ITGB5, ITPR3, ITSN1, JAK3, JPH2, JUP, KAT2A, KCNA3, KCNH2, KCNJ13, KCNJ8, KCNMA1, KCNMB1, KDELR1, KDM4A, KIF23, KIF2A, KIF5A, KIF5C, KITLG, KLC1, KLC2, KLF2, KLF4, KLRD1, KMO, KMT2A, KMT2B, KMT5A, KPNA1, KRT18, LAMA4, LAMB1, LAMB2, LAMP2, LAP3, LBR, LCK, LCP2, LEF1, LGALS1, LGALS9, LIG1, LIMS2, LMNA, LMNB1, LMOD1, LPIN1, LRP1, LTBP1, LTBP2, LUC7L, LUC7L3, LY96, LYN, LYVE1, MAD1L1, MAF, MAFK, MAGT1, MAP1B, MAP7, MAPT, MARCKS, MBNL1, MCL1, MCM6, MDC1, MDM2, MDM4, MED23, MEFV, MELK, MERTK, MGP, MICA, MICAL3, MKI67, MLYCD, MMACHC, MME, MMP1, MMP10, MMP14, MMP2, MMP9, MOCS3, MPRIP, MSH2, MSMO1, MSN, MTA1, MTHFD2, MTM1, MX1, MYCBP2, MYD88, MYH10, MYH11, MYH9, MYL12A, MYL9, MYLK, MYO1B, MYO1C, MYO5A, MYO6, NAMPT, NAT10, NBEA, NCF1, NCF2, NCF4, NCOA1, NCOR1, NCOR2, NCSTN, NEDD9, NEFH, NEFM, NEIL3, NEK7, NFASC, NFKB1, NFKBIA, NFKBIE, NGF, NLRP1, NLRP3, NNT, NOD1, NOP10, NOP14, NOTCH1, NOTCH2, NOTCH3, NOTCH4, NOX4, NPC1, NQO1, NR1D2, NR3C1, NRAS, NRP1, NRP2, NSMAF, NUAK1, NUP214, OCLN, OFD1, OSBP2, OSMR, P4HA1, P4HB, PABPC1, PAWR, PBK, PCF11, PCLO, PDCD11, PDCD6, PDGFA, PDGFB, PDGFRB, PDHA1, PDIA3, PDIA4, PDIA6, PECAM1, PELO, PER3, PEX1, PEX12, PFKFB2, PFKFB3, PFN1, PGR, PHGDH, PHLPP1, PHLPP2, PICALM, PIK3CG, PIM1, PIP4K2A, PIP5K1B, PKN1, PKN2, PLA2G4A, PLA2G4C, PLAT, PLAU, PLAUR, PLCB1, PLCE1, PLCG2, PLD1, PLD3, PLK3, PLOD1, PML, PNN, POLH, POLR2A, POLR2B, POLR2L, PPARA, PPFIA1, PPP1CA, PPP1R13B, PPP2CB, PPP2R2B, PPT1, PRF1, PRKAG2, PRKCA, PRKCD, PRKCE, PRKCQ, PRKCZ, PROCR, PRPF6, PRPF8, PRPS1, PRRC2C, PSMA1, PSMA2, PSMA3, PSMA7, PSMB3, PSMB4, PSMB8, PSMB9, PSMD4, PSMG2, PSPC1, PTGER2, PTGES3, PTGIS, PTGS1, PTGS2, PTK7, PTPN6, PTPRC, PTTG1, PTX3, QKI, RAB3A, RAB8A, RAC1, RAC2, RAD52, RANGAP1, RAP1A, RAP1B, RAP2A, RASSF1, RB1, RBBP6, RBM25, RBM39, RELA, REV1, RFC1, RHAG, RHBDF2, RHOA, RHOB, RIF1, RIPK2, RNASE1, RNF40, RORA, RPL10A, RPL11, RPL12, RPL14, RPL15, RPL18, RPL23A, RPL27, RPL27A, RPL29, RPL30, RPL32, RPL34, RPL35, RPL35A, RPL36, RPL36AL, RPL37A, RPL38, RPL39, RPL8, RPL9, RPLP0, RPLP1, RPLP2, RPN1, RPS10, RPS11, RPS12, RPS14, RPS15, RPS15A, RPS16, RPS17, RPS18, RPS19, RPS21, RPS23, RPS25, RPS27, RPS27A, RPS27L, RPS28, RPS29, RPS3, RPS4X, RPS5, RPS6, RPS6KA1, RPS6KA3, RPS7, RPS8, RPS9, RRM2, RTEL1, RUNX2, RUNX3, RYR1, RYR2, RYR3, S100A10, S100A13, S100A4, S100A8, S100A9, SAFB, SAR1A, SAR1B, SCARB2, SDC1, SDC2, SEC61A1, SEC61B, SEH1L, SEL1L, SELE, SELL, SELPLG, SF3B2, SGK1, SGPL1, SGPP1, SHC1, SIRT7, SKIL, SLC39A14, SMAD1, SMAD3, SMAD6, SMAD7, SMARCA2, SMARCA4, SMC1A, SNAI2, SNAP23, SNAP25, SND1, SNRPD2, SNTB1, SOCS3, SP1, SP100, SPAG5, SPARC, SQSTM1, SRPK2, SRRM1, SRRM2, SRSF4, SSR1, SSR2, SSR3, STAT1, STAT5A, STK11, STXBP1, SUGP1, SUMO1, SUN2, SUPT16H, SYK, SYNE1, TAF1, TAF10, TAP1, TAP2, TAX1BP1, TBL1X, TCERG1, TEAD1, TEAD4, TEK, TFPI, TG, TGFB1, TGFB1I1, TGFB2, TGFB3, TGFBR1, TGFBR2, THBD, THOC1, THOC5, TICAM1, TIGAR, TIMP2, TINF2, TJP2, TK1, TLN1, TLN2, TLR1, TLR2, TLR4, TLR7, TNFAIP3, TNFRSF10B, TNFRSF10C, TNFRSF11B, TNFRSF1A, TNFRSF1B, TNFRSF21, TOP1, TOP2A, TP53, TP53BP1, TP53BP2, TPM2, TPX2, TRADD, TREM1, TREM2, TRIM21, TSC1, TUBA1A, TUBA1B, TUBA1C, TXN, UBA52, UGDH, USP1, VASP, VAV1, VNN1, WAS, WWTR1, XPA, XPC, YAP1

Column: 277_2024_6083_MOESM6_ESM.xlsx-string_interactions_short-shang-Unnamed_1
Genes (1065): ABCG2, ACADL, ACADS, ACLY, ACTG2, ACTN2, ACTR2, ACTR3, ACVRL1, ADAM17, ADAMTS5, ADH1C, AFDN, AHNAK2, ALDH1A1, ALDH1A3, ALDH1B1, ALDH3B1, ALOX5AP, ANK2, ANXA2, ANXA5, APOE, APOL1, ARNT, ARPC1B, ARRB2, ATG3, ATG7, ATP6V0A1, ATP6V0E1, ATP7A, ATP8B1, AURKB, BCL2, BCLAF1, BGN, BID, BIN1, BIRC3, BIRC5, BMP4, BMP6, BORA, BRD4, BRD8, BRD9, BRIP1, BST2, BTK, BUB1B, C1QB, C1R, C1S, C3, C3AR1, C5AR1, CACNB2, CALCR, CALCRL, CALR, CALU, CAMK2G, CAPZA1, CAPZA2, CASP1, CASP10, CASP2, CASP3, CASP4, CASP7, CASP8, CASQ1, CAST, CAV1, CAV2, CBFB, CBL, CBR1, CBR3, CCL5, CCL8, CCNA2, CCND1, CCND3, CCNE1, CCR1, CCR2, CCR4, CCR5, CCR6, CD247, CD28, CD34, CD36, CD38, CD4, CD40, CD40LG, CD44, CD46, CD55, CD58, CD59, CD63, CD69, CD70, CD74, CD80, CD81, CD86, CD8A, CD9, CDA, CDC20, CDC27, CDC42, CDC42BPB, CDK1, CDK2, CDK4, CDK5RAP2, CDK6, CDKN2A, CDKN2B, CDKN2D, CDKN3, CEBPA, CEBPB, CEBPD, CEBPZ, CERS2, CFH, CFI, CFL1, CFLAR, CHAC1, CHD8, CHEK1, CHEK2, CHPT1, CIITA, CLDN1, CLDN5, CLK4, CLTC, CNDP2, CNR1, COL1A1, COL1A2, COL2A1, COL3A1, COL4A1, COL4A2, COL4A3, COL5A1, COL5A2, COL6A1, COL6A2, COPB1, COPG1, CPT1A, CR1, CREB1, CREB3L2, CREBBP, CREM, CSF1R, CSF3R, CSK, CST3, CTLA4, CTNNA1, CTNNB1, CTSB, CTSC, CTSD, CTSH, CTSK, CTSL, CTSS, CTSZ, CUL1, CX3CR1, CXCL1, CXCL10, CXCL11, CXCL12, CXCL2, CXCL5, CXCL8, CXCL9, CXCR1, CXCR2, CXCR3, CXCR4, CYBB, CYP2C18, CYP7B1, CYSLTR2, DAG1, DCN, DCTD, DCTN1, DDB1, DDB2, DDX27, DEGS1, DERL2, DHRS9, DHX16, DHX38, DHX8, DIAPH1, DLAT, DLG4, DMD, DNAJC3, DNM1, DNM3, DNMT3A, DOCK4, DPP4, DROSHA, DST, DSTN, DTL, DVL3, DYNC1H1, DYNC1I1, DYNLL1, DYRK2, DYSF, EDEM1, EEF1A1, EEF1D, EEF2, EGFR, EHHADH, EIF1, EIF2AK2, EIF2S1, EIF2S3, EIF3A, EIF3E, EIF3G, EIF4G3, EIF5B, ENG, ENTPD1, EP300, EP400, EPB41, ERCC5, ETF1, ETS1, ETS2, EVL, EXOSC10, F11R, F2R, FAS, FBLN1, FBN1, FCGR1A, FCGR2A, FCGR2B, FCGR3B, FCGRT, FGR, FHL2, FLNA, FLNB, FLNC, FLT3, FLT4, FMNL1, FMOD, FN1, FOXO1, FOXO4, FPR1, FPR2, FST, FUS, FZD4, GABARAP, GAD1, GADD45B, GALC, GANAB, GAPDH, GATC, GATM, GBF1, GC, GCLM, GGA2, GGT5, GJA1, GJA5, GJC1, GLA, GLI1, GNAI2, GNAQ, GNB1, GNRHR, GOLGA4, GOLGB1, GPHN, GPNMB, GPX7, GRB2, GREM1, GRIA2, GRIN1, GSDMD, GSN, GSR, GSTO1, GSTP1, GTF2I, GZMA, GZMB, GZMK, H6PD, HAL, HAMP, HBD, HCK, HDAC6, HDAC9, HEXB, HFE, HGF, HLA-A, HLA-B, HLA-C, HLA-DPB1, HLA-DQB1, HLA-DRA, HLA-DRB1, HLA-E, HMMR, HMOX1, HNRNPA2B1, HPGDS, HRH1, HSD17B10, HSD17B6, HSDL2, HSP90AA1, HSPA2, HSPA4L, HSPG2, HTR2B, HYAL1, HYAL2, ICAM1, ICAM2, ICAM3, ID1, IDE, IDH1, IDH2, IFI16, IFIH1, IFIT3, IFITM3, IFNAR1, IFNAR2, IFNGR1, IGF2BP3, IGF2R, IGFBP3, IGFBP5, IK, IKBKB, IKBKE, IKZF1, IL10RA, IL16, IL1B, IL1R1, IL1RAP, IL1RN, IL2, IL2RA, IL33, IL33R, IL4R, IL6R, IL6ST, ILF3, IMPDH2, INHBA, INPP5D, IQGAP1, IRAK1, IRAK3, IRF1, IRF7, IRF8, IRF9, ISG15, ITGA1, ITGA2, ITGA3, ITGA4, ITGA5, ITGA6, ITGAL, ITGAM, ITGAV, ITGAX, ITGB1, ITGB2, ITGB3, ITGB5, ITPR3, ITSN1, JAK3, JUP, KAT2A, KCNAB1, KCNH2, KCNJ8, KCNMB1, KCNMB3, KCNQ1, KCTD12, KDELR1, KDELR2, KIF23, KIF5C, KITLG, KL, KLC1, KLC2, KLF4, KLRD1, KMT2A, KMT2B, KMT2D, KMT5B, KRT19, KRT8, LAMA4, LAMB1, LAMB2, LAMC1, LAMP2, LAP3, LCK, LCP2, LEF1, LGALS3BP, LGALS9, LGMN, LMNA, LMNB1, LOX, LOXL1, LOXL2, LPAR1, LPIN1, LRP1, LSP1, LTBP1, LY96, LYN, LYRM4, LYVE1, MAD1L1, MAGT1, MAP3K4, MAPK8IP3, MAPT, MATN3, MBNL1, MBP, MBTPS1, MCAM, MCL1, MCM6, MDC1, MDM2, MDM4, MEF2D, MEFV, MELK, MGAM, MGP, MGST2, MICB, MKI67, MKNK1, MMADHC, MME, MMP14, MMP2, MMP9, MPST, MR1, MSH2, MSMO1, MSN, MTA1, MTAP, MTM1, MX1, MYD88, MYH10, MYH11, MYH9, MYL12A, MYL9, MYLK, MYO1C, MYO6, MYO9A, MYOZ2, NAMPT, NAT10, NCF1, NCF2, NCF4, NCOA1, NCOR1, NCOR2, NEDD9, NEFH, NEFM, NEK7, NEU1, NFASC, NFE2L3, NFKB1, NFKBIA, NFKBIE, NLRP1, NLRP2, NLRP3, NLRX1, NNT, NOD1, NOP10, NOP14, NOTCH1, NOTCH2, NOTCH3, NOTCH4, NOX4, NPC2, NQO1, NR1D2, NR3C1, NR5A2, NRAS, NRP1, NRP2, NUDC, NUMA1, OCLN, OFD1, OGN, OSMR, OXTR, P2RX4, P4HA1, P4HB, PABPC1, PAPPA, PAPSS2, PARP2, PAX6, PBK, PCF11, PCK2, PCM1, PDC, PDCD11, PDE4DIP, PDE5A, PDGFA, PDGFB, PDGFRB, PDHA1, PDIA3, PDIA4, PDIA6, PDK1, PDK3, PDLIM3, PECAM1, PELO, PER3, PEX12, PEX13, PFKFB3, PFN1, PGLS, PGR, PGRMC1, PHLPP2, PICALM, PIGA, PIK3CG, PIM2, PIP4K2A, PIP5K1B, PKN1, PKN2, PLA2G4A, PLA2G4C, PLAT, PLAUR, PLCB1, PLCE1, PLCG2, PLD1, PLD3, PLEK, PLIN2, PLIN3, PLK3, PLOD1, PLOD2, PLTP, PML, PNN, POLR2A, POLR2B, POLR2L, POLR3K, POSTN, PPARA, PPBP, PPFIA1, PPIB, PPIG, PPP1CA, PPP1R13B, PPP2CB, PPP2R2B, PPP4C, PPT1, PRCP, PRDX4, PRF1, PRKAG2, PRKCA, PRKCD, PRKCE, PRKCQ, PRKCZ, PROCR, PROS1, PRPF6, PRPF8, PRPS2, PSAP, PSIP1, PSMA2, PSMA3, PSMA7, PSMB3, PSMB4, PSMB8, PSMB9, PSMD4, PSME1, PSMG2, PTDSS1, PTGER2, PTGER4, PTGES3, PTGIS, PTGS1, PTGS2, PTPN13, PTPN22, PTPN6, PTPRB, PTPRC, PTPRD, PTPRJ, PTTG1, PTX3, PVALB, PXDN, PYCR1, QKI, RAB1B, RAB27A, RAB3A, RAB5C, RAB8A, RAC1, RAC2, RAD50, RAD52, RAMP1, RANGAP1, RAP1A, RAP1B, RASSF1, RB1, RBBP6, RBM25, RBM39, RBPJ, RBPMS, RCC1, RELA, RELB, RETSAT, REV1, REV3L, RFC3, RGS2, RGS4, RHAG, RHBDF2, RHOA, RHOB, RHOC, RHOH, RIPK2, RNASE4, RNF40, RNH1, RORA, RPAP2, RPGR, RPL10A, RPL11, RPL12, RPL14, RPL15, RPL18, RPL23A, RPL27, RPL27A, RPL29, RPL30, RPL32, RPL34, RPL35, RPL35A, RPL36, RPL36AL, RPL37A, RPL38, RPL39, RPL8, RPL9, RPLP0, RPLP1, RPLP2, RPN1, RPS10, RPS11, RPS12, RPS14, RPS15, RPS15A, RPS16, RPS17, RPS18, RPS19, RPS21, RPS23, RPS25, RPS27, RPS27A, RPS27L, RPS28, RPS29, RPS3, RPS4X, RPS5, RPS6, RPS6KA1, RPS6KA3, RPS7, RPS8, RPS9, RRM2, RSF1, RSU1, RUNX2, RUNX3, RXRA, RYR1, RYR2, RYR3, S100A10, S100A11, S100A13, S100A4, S100A6, S100A8, S100A9, S1PR1, S1PR2, SAMHD1, SAR1A, SAR1B, SCAPER, SCARB2, SCN8A, SCP2, SDAD1, SDC1, SDC2, SDCBP, SEC23A, SEC61A1, SEC61B, SEC63, SECISBP2, SEH1L, SEL1L, SELE, SELL, SELPLG, SERPINA1, SERPINE1, SERPINE2, SERPING1, SERPINH1, SETD1A, SETD2, SETDB1, SF3B2, SFPQ, SGK1, SGPP1, SH2B3, SHANK2, SHC1, SHMT2, SIRT7, SIVA1, SKIL, SLC31A1, SLC39A8, SLC4A1, SLK, SLPI, SMAD1, SMAD3, SMAD6, SMAD7, SMARCA2, SMARCA4, SMARCC2, SMC1A, SMC3, SNAP25, SNRPD2, SNTB1, SOCS3, SOD3, SORBS2, SP1, SP100, SP3, SPAG5, SPARC, SPN, SPP1, SPSB1, SPTAN1, SQLE, SQSTM1, SRGN, SRPK2, SRRM1, SRRM2, SRRT, SRSF4, SSH1, SSR1, SSR2, SSR3, STAT1, STAT5A, STAT6, STK11, STT3A, STXBP1, SUCLG1, SUMO1, SUMO3, SUN2, SUPT16H, SUPT6H, SYK, SYNE1, SYNE2, SYNJ2, SYT1, TAF1, TAF10, TAGLN, TALDO1, TAP1, TAP2, TAPBP, TAX1BP1, TBC1D4, TBL1X, TCERG1, TCF4, TCN2, TDO2, TEAD4, TEK, TGFB1, TGFB1I1, TGFB2, TGFB3, TGFBI, TGFBR1, TGFBR2, TGM2, TGS1, THBD, THBS1, THBS2, THOC5, THOC6, TICAM1, TIE1, TIGAR, TIMELESS, TIMP1, TIMP2, TIMP3, TINF2, TJP2, TK1, TLN1, TLN2, TLR1, TLR2, TLR4, TLR5, TLR6, TLR7, TLR8, TMBIM6, TMED10, TMEM43, TMOD3, TMPO, TMSB4X, TNC, TNFAIP3, TNFAIP6, TNFRSF10B, TNFRSF10C, TNFRSF1A, TNFRSF1B, TNFSF10, TNFSF4, TNIK, TNS2, TNXB, TOP2A, TOP2B, TP53, TP53BP1, TP53BP2, TP53I3, TPM4, TPO, TPP1, TPR, TPX2, TRADD, TRAF5, TRAM1, TRDN, TREM2, TRIM21, TRIM33, TRIP6, TRPA1, TRPM3, TRRAP, TSC1, TSC2, TSC22D3, TUBA1A, TUBA1B, TUBA1C, TUBB, TUBB6, TWF2, TWIST1, TXN, TXNIP, TXNRD1, TYMP, TYROBP, U2AF2, U2SURP, UBA52, UBE2A, UBE2D1, UBE2D3, UBE2J1, UBL5, UBTF, UCHL1, UFM1, UGCG, UGP2, UNG, UPF3B, UROD, USP1, USP9X, UTRN, VAMP8, VANGL1, VAPA, VASP, VAV1, VCAM1, VCAN, VCL, VEGFC, VIM, VKORC1, VNN2, VWF, WAS, WASF1, WDR46, WDR48, WIPF1, WIPI1, WNT5A, WRN, WWTR1, XAF1, XBP1, XPA, XPC, XRCC4, XYLT1, YAP1, YBX3, YES1, YOD1, YTHDC1, ZBTB33, ZFP36, ZMPSTE24, ZNHIT1
